Paper: PMC7359476
Source: Rummagene, which extracts columns of genes from supplementary tables. Genes are given as human symbols even where the study used another organism, and not in the table's order.

Column: 12951_2020_654_MOESM1_ESM.docx-3-Up-regulation_1
Caption: built and refined two alternative homology models of hNET: (i) hNET-M (constructed using Modeller) [**1**]  Additional file 1: Figure S1. Alignment of hNET sequence (P23975) and dDAT crystal structure (PDB ID: 4XPA) using Modeller. Table S1. Summary of manual refinement and quality control of homology models hNET-M and hNET-S. Table S2. Summary of ClustPro geometric docking. Table S3. Summary of Haddock solvated docking. Figure S2. Generalized Born implicit-water molecular dynamics simulations (400 ns) at physiological pH 7.4 of homing peptides variants GASNGINAYL(Cys/-NH2) (A, a-c) and SLWERLAYGIC(Cys/-NH2) (B, a-c). Left panels show time evolution of peptide secondary structures and Root-mean square-deviations (RMSD, Å), whereas right panels show percentage of secondary structure distribution among residues and average in the last column. Table S4. Full list of genes deregulated in SH-SY5Y cells after incubation with GASNGINAYLC peptide. The list contains genes, which were up- or down-regulated in three independent analyzes (n = 3). Shown are only the genes with fold ratio > 1.5 or < 0.5. Table S5. Full list of genes deregulated in SH-SY5Y cells after incubation with SLWERLAYGIC peptide. The list contains genes, which were up- or down-regulated in three independent analyzes (n = 3). Shown are only the genes with fold ratio > 1.5 or < 0.5. Figure S3. hNET (red) immunofluorescence in wild type neuroblastoma cells and after 24-h treatment with SAHA, cell autofluorescence and fluorescence after incubation with anti-mouse fluorescent secondary antibody. Hoechst 33342 (blue) was used to counterstain nuclei. Scale bar, 50 µm. Figure S4. Scatter plots showing the gating of cells on forward vs. side scatter for the measurement of uptake kinetics of hNET-homing nanovehicles encapsulating Elli. Table S6. List of primers employed for qPCR analysis of SLC6A2, SLC6A3 and SLC6A4 expression
Genes (24): RBP4, ZFP36, HPN, CHKA, P4HB, SLC25A4, AHCY, ACTR2, TK1, MAPK14, TYMS, KHSRP, CD163L1, PRKCQ, PLIN2, RCN1, ST7, UBE2C, CKB, ERBB3, DST, FCGR3A, SOX4, RAD21

Column: 12951_2020_654_MOESM1_ESM.docx-4-Up-regulation_1
Genes (23): CHPT1, MAPK14, A2M, TFF3, CENPU, FBXO31, AHCY, DST, MCAM, ACTR2, DCTN4, ERBB3, FXYD5, MAPK12, CKB, PEG3, ST7, SPON2, TK1, STC1, KHSRP, LUC7L, RCN1
